Paper: PMC6347801
Gene lists read by software from the paper's tables and supplementary files (Rummagene). Names were converted to human gene symbols, whatever the organism studied; row order is not kept.

Column: 12974_2019_1402_MOESM2_ESM.docx-0-Marker
Caption: of the assay as described by the manufacturer, displaying a coefficient of variation < **2**  Table S2. Biomarker assay performance information. (DOCX 17 kb)
Genes (11): CCL17, IL6, IL13, IL1B, IL2, CXCL10, MPO, CCL13, IL4, IL10, CCL2
